Source: Rummagene, which extracts columns of genes from supplementary tables. Genes are given as human symbols even where the study used another organism, and not in the table's order.

Genes (1321): ABCA6, ABCB10, ABCB6, ABCC8, ABHD5, ABLIM1, ACAA1, ACOD1, ACOT9, ACP1, ACSF2, ACSL4, ACTL6A, ACTR2, ACYP2, ADA, ADAM9, ADAMDEC1, ADCY4, ADGRG3, ADK, AFF4, AFG1L, AHCTF1, AIFM3, AKAP13, AKIRIN2, AKR1A1, AKR1B1, ALDH1L1, ALDOA, ALG9, ALOX5AP, ANAPC13, ANAPC5, ANKFY1, ANKRD11, ANKRD42, ANP32E, ANXA2, AP1S3, AP2B1, AP3B1, APAF1, APEH, ARF5, ARG2, ARID4A, ARID5B, ARIH2, ARL4A, ARL6IP4, ARL6IP5, ARMC10, ARMC12, ARMCX3, ARPC5L, ASAP1, ASB5, ASCC1, ATF7IP, ATIC, ATP11B, ATP2A2, ATP5F1A, ATP5IF1, ATP5MC1, ATP5MC2, ATP5MC3, ATP5ME, ATP5MG, ATP5PO, ATP6V0C, ATP6V1A, ATP6V1C1, ATP8B4, ATRAID, ATRN, ATXN1, AURKC, AZIN1, B4GALT5, BAG2, BANF1, BASP1, BAZ2A, BCAT2, BCKDHB, BCL2L15, BCL3, BCL6, BCL7C, BEX3, BID, BIRC2, BLM, BLNK, BLTP3B, BMAL2, BMP4, BMPR2, BNIP3L, BPGM, BPI, BRD10, BRI3BP, BRWD3, BTF3, BUB1, BUB3, C1D, C1GALT1C1, C1QA, C1QB, C1QBP, C1QC, C2CD5, C4BPA, CA12, CA5B, CALCRL, CAMK4, CAMKK1, CBFA2T3, CBL, CCDC107, CCDC124, CCDC167, CCDC28B, CCDC68, CCL15, CCL5, CCNB1, CCND2, CCNJL, CCPG1, CCT2, CCT3, CD14, CD180, CD19, CD2, CD200, CD226, CD2AP, CD320, CD3D, CD3G, CD40LG, CD44, CD6, CD84, CD8A, CD9, CD93, CDC16, CDC40, CDC45, CDC73, CDCA3, CDK1, CDK4, CDKN2C, CEBPB, CENPB, CENPP, CENPV, CEP120, CERK, CFAP210, CHCHD3, CHCHD7, CHD7, CHIC2, CHID1, CHMP1B, CHP1, CHST11, CIB1, CISD1, CLCN3, CLCN4, CLIC5, CLK2, CLK4, CLOCK, CMSS1, CMTR2, CNBP, CNEP1R1, CNN3, CNOT2, CNOT4, CNPY2, CNR2, COG6, COIL, COMMD2, COPB2, COPS8, COPS9, COQ2, COQ4, COQ7, CORO2A, COX4I1, CPEB4, CPNE3, CPT1A, CPT2, CRACR2B, CREBBP, CREG1, CREM, CRKL, CRTAM, CRYBA4, CRYGS, CSF2RB, CSKMT, CSNK1E, CSNK1G3, CSNK2A2, CTDSPL, CTNNB1, CTSB, CTSC, CTSH, CTSW, CUL2, CUL3, CUL4A, CUTA, CX3CR1, CXCL1, CXCL2, CXCL8, CXCR2, CYB5A, CYRIA, CYSLTR1, DAD1, DALRD3, DAPL1, DBI, DBP, DCLRE1A, DCTPP1, DDIT3, DDIT4, DDT, DDX59, DECR1, DEDD, DEDD2, DENND11, DENND1B, DENND5A, DESI1, DET1, DGKA, DGKH, DHPS, DHRS11, DHRS3, DIPK1A, DLC1, DMXL1, DNAAF2, DNAJB6, DNAJC11, DNAJC24, DNAJC8, DNMT3L, DNPEP, DPM3, DPP4, DPYD, DRAM1, DTD1, DTX2, DUSP1, DUSP12, DUT, DYNLRB1, E2F2, ECHS1, EGR1, EIF1, EIF3H, EIF3I, EIF3L, EIF4B, EIF4EBP1, EIF4G3, ELL2, ELOVL7, EMB, EMC6, EMC8, EMG1, ENOPH1, ENPP4, ENTHD1, ENTPD3, EP300, EPC1, EPC2, EPSTI1, ERAP2, ERCC1, ERG, ERGIC1, ERLIN2, ESD, ETS1, ETS2, EVI2B, EVL, EXD3, EXOC1, EXOSC10, EXOSC5, F12, F2R, FABP3, FAF1, FAHD2A, FAIM2, FAM13A, FAM20C, FANCA, FANCG, FANCL, FARSB, FASTK, FASTKD4, FBXO30, FBXO5, FCER1A, FCER1G, FCRLA, FEM1B, FEM1C, FGD4, FH, FKBP5, FLACC1, FLAD1, FLT3LG, FOS, FOSL2, FOXO3, FOXO4, FPR2, FUOM, FXN, FYN, G0S2, GABRA3, GADD45A, GALNT1, GALNT12, GAS7, GBP5, GBP6, GCA, GCLM, GDPD3, GEMIN6, GGH, GGT7, GLIS2, GLRX5, GLUL, GMDS, GMPS, GNAI3, GNAS, GNB1, GNG12, GNG5, GOSR1, GPATCH2L, GPBP1, GPR137B, GPR174, GPR18, GPR180, GPR55, GPRIN3, GPX1, GRHPR, GRPEL2, GSTM3, GTF2A2, GTF3A, GYG1, GZMA, GZMB, GZMK, HAL, HAUS4, HBA2, HBB, HBP1, HCFC1R1, HCK, HDDC3, HEBP2, HECTD1, HERC5, HEY2, HEYL, HIF1A, HIPK2, HIPK3, HLA-DMA, HMGN3, HMGN4, HNRNPA1, HNRNPH2, HNRNPL, HNRNPR, HOXB1, HOXB6, HP, HPRT1, HRH4, HS3ST1, HSD11B1, HSD17B10, HSD17B8, HTRA2, HYAL1, HYI, IAH1, ICA1, ICA1L, IDH2, IDH3G, IDO2, IFI35, IFI44, IFI44L, IFNAR1, IFRD1, IFRD2, IFT57, IGF1R, IGF2R, IL10, IL10RB, IL17RA, IL18, IL1R1, IL1R2, IL1RAP, IL22RA2, IL23A, IL2RA, IL32, IL4R, IL7, ILKAP, IMMP1L, IMPDH1, IMPDH2, INPP4B, IPMK, IPO9, IQGAP1, IRAK1BP1, IRAK2, IRAK3, IRAK4, IRF7, IRS2, ISG15, ITGA1, ITGA4, ITGA6, ITGB2, ITM2A, ITM2B, ITPRIPL1, JCHAIN, JDP2, KAT5, KAT6A, KBTBD7, KCNJ15, KCNK1, KCNK9, KCTD1, KCTD14, KDM2A, KDM3A, KDM5B, KDM6A, KHK, KIAA0232, KIAA0513, KIF11, KIF1B, KIFC1, KIZ, KLF3, KLF4, KLF7, KLHDC10, KLHL2, KLHL24, KLRG1, KLRK1, KMO, KPNA6, KYAT3, KYNU, L3MBTL3, LAG3, LAMP3, LBH, LCAT, LCK, LCMT1, LCMT2, LDLRAP1, LEPROTL1, LETM2, LGALS1, LGALS3, LGALS9C, LGSN, LIG1, LIMK2, LINS1, LIPT2, LMBRD2, LMF1, LMNB1, LNX1, LPXN, LRIF1, LSM14A, LSM6, LSMEM1, LTA4H, LTB, LTF, LY9, LYN, LYRM4, LYST, LZIC, MACF1, MAGED2, MALSU1, MALT1, MAN2A1, MAP1LC3B, MAP3K15, MAP3K4, MAP3K5, MAP3K6, MARCKSL1, MAT2A, MATK, MBD2, MBD5, MBD6, MBLAC1, MBNL3, MCEE, MCL1, MCM6, MCU, MCUB, MDH1, MDM4, MDP1, ME3, MEA1, MED13L, MEMO1, MEP1B, MERTK, METTL27, METTL2A, MFAP1, MFSD1, MGAT4A, MGLL, MGST1, MGST3, MICU2, MIF, MILR1, MIMS2, MINPP1, MIPEP, MITD1, MKLN1, MLH1, MMD, MMP27, MMP8, MOCOS, MPST, MPV17L, MPZL1, MRE11, MRPL11, MRPL14, MRPL16, MRPL18, MRPL21, MRPL23, MRPL24, MRPL27, MRPL34, MRPL36, MRPL37, MRPL39, MRPL40, MRPL46, MRPL52, MRPL58, MRPS16, MRPS18A, MRPS21, MRPS23, MRPS24, MRPS26, MRTFA, MRTO4, MS4A1, MS4A2, MS4A6A, MSH5, MSR1, MSTO1, MTHFS, MVP, MX1, MXD1, MXD4, NADK2, NAE1, NAIP, NAXE, NBR1, NCALD, NCBP2, NCF2, NCKAP1, NCOA2, NCOA6, NCR3, NDUFA10, NDUFA13, NDUFA2, NDUFA7, NDUFAB1, NDUFAF3, NDUFB10, NDUFB11, NDUFB2, NDUFB7, NDUFB8, NDUFC2, NDUFS6, NDUFS7, NDUFS8, NDUFV2, NEDD1, NEDD4, NEMP2, NFE2L2, NFKBIA, NFKBIZ, NFU1, NHLRC2, NHP2, NIBAN1, NIF3L1, NIFK, NIPBL, NKG7, NLRC3, NLRC4, NME2, NMRAL1, NOL11, NOL7, NOP10, NOP14, NOP16, NOP53, NOP56, NPM1, NPM3, NPRL2, NPY, NQO1, NR2C2, NR2E1, NRDC, NSRP1, NT5C3B, NTAN1, NUB1, NUCKS1, NUDT2, NUDT21, NUGGC, NUMB, NUMBL, NUP210L, NUP37, NUP43, NUP85, NUP93, NUSAP1, NUTF2, OAS1, OAS2, OGA, OGFRL1, OLA1, OLFM4, OMG, OPLAH, OPTN, OSBPL11, OSGEP, OSTM1, OXNAD1, P2RY10, P2RY11, P2RY13, PA2G4, PACC1, PAFAH1B1, PAFAH1B3, PAICS, PAIP1, PAK1, PALLD, PAPSS1, PAQR5, PARK7, PARL, PARP15, PBDC1, PC, PCED1A, PCF11, PCK2, PCLAF, PCMTD2, PCNA, PCYT1A, PDCD2L, PDCD4, PDCD5, PDCD6IP, PDE8A, PDZD8, PERP, PFDN2, PFDN5, PFKFB2, PFKFB3, PGK1, PGM2, PGRMC1, PHF21A, PHF5A, PHGDH, PHOSPHO1, PHYH, PI3, PIAS3, PIGO, PIGV, PIK3CB, PIM1, PIM3, PIN1, PIP4P1, PIR, PITHD1, PITRM1, PKMYT1, PLAA, PLAGL1, PLAUR, PLEKHA1, PLPP3, PLSCR1, PMAIP1, PMPCA, PNRC1, POLD1, POLDIP2, POLE4, POLG, POLG2, POLR1H, POLR2D, POLR2G, POLR2H, POLR2I, POLR3H, PPA2, PPARD, PPARG, PPIH, PPIL6, PPM1D, PPM1H, PPOX, PPP1CB, PPP1R12A, PPP1R14B, PPP1R35, PPP1R3B, PPP2R5A, PPP2R5D, PPP3CA, PPP3CC, PPP4R1, PRDM1, PRDX2, PRDX6, PREX1, PRIM1, PRKACB, PRKCQ, PRMT6, PROS1, PRPF18, PRPF3, PRSS33, PSMA7, PSMB10, PSMB3, PSMB4, PSMB9, PSME1, PSME2, PSME4, PSMG3, PSTK, PTGDR, PTK2B, PTP4A1, PTPMT1, PTPN1, PTPN12, PTPN22, PTPN4, PTPRJ, PTRHD1, PTTG1, PYGL, QDPR, QPRT, RAB21, RAB22A, RAB24, RAB2A, RAB31, RAB37, RAB3D, RAB3GAP1, RAB7A, RABEPK, RABGAP1L, RABL6, RACK1, RAI2, RALA, RANBP1, RANBP3L, RANGRF, RAP1B, RAP2C, RAPGEF2, RARA, RARG, RASA1, RASGRP4, RB1CC1, RBBP7, RBBP9, RBL2, RBM27, RBM3, RBM43, RBM6, RBMS1, RBP1, RBPJ, RCBTB1, RCE1, RCHY1, RCL1, RCVRN, REEP5, REN, REST, RETN, RETREG1, REV1, REXO4, RFC3, RFC4, RFX3, RFX5, RFXANK, RGS1, RGS10, RGS17, RGS18, RHBDF1, RHOH, RIOK3, RIT1, RLF, RMND5A, RNASEH2B, RNASEL, RNF10, RNF103, RNF11, RNF113A, RNF125, RNF19B, RNF217, RNF40, ROCK1, ROMO1, ROPN1L, RPA1, RPIA, RPL10A, RPL11, RPL13, RPL17, RPL23, RPL27, RPL27A, RPL3, RPL34, RPL35, RPL4, RPL6, RPL7, RPLP2, RPP21, RPP40, RPRD1A, RPS11, RPS13, RPS14, RPS16, RPS17, RPS2, RPS21, RPS26, RPS4X, RPS8, RPSA, RRAS2, RRM2, RRP15, RRP7A, RSRC1, RXRA, S100A10, S100A11, S100A12, S100A13, S100A4, S100A9, SAAL1, SAE1, SAMD3, SAMHD1, SAMSN1, SAV1, SAXO6, SCCPDH, SCGB1A1, SCP2, SDAD1, SDCBP, SDF4, SEC11C, SEC24D, SEC61G, SELENOH, SELENOW, SELP, SEPHS1, SERGEF, SERINC3, SERPINB1, SERPINB10, SERPINB6, SERPINB9, SERPINC1, SERPINI1, SERTAD4, SESN2, SESTD1, SGMS1, SGTB, SH2D1A, SH3BGRL3, SHCBP1, SHOC2, SHPK, SIK3, SINHCAF, SIPA1L1, SIRT5, SIT1, SIVA1, SKAP2, SLAMF6, SLBP, SLC15A4, SLC17A5, SLC25A14, SLC25A26, SLC25A33, SLC25A4, SLC2A3, SLC2A5, SLC30A1, SLC35E3, SLC35F2, SLC38A1, SLC3A1, SLC40A1, SLC43A2, SLC4A7, SLC51B, SLMAP, SLPI, SMCHD1, SMIM11, SNAP29, SNRPA1, SNRPD2, SNRPD3, SNU13, SNX10, SNX17, SNX20, SNX24, SNX3, SNX5, SOCS3, SOCS5, SOCS6, SOD1, SOD2, SORT1, SOS2, SPAG5, SPAG6, SPAST, SPC24, SPC25, SPCS1, SPEN, SPG21, SPI1, SPIDR, SPIN2B, SPP1, SPPL3, SPTLC2, SPTLC3, SQOR, SRD5A3, SRP19, SSH2, SSNA1, SSR3, ST3GAL5, STAMBPL1, STAP1, STAT4, STAT6, STAU1, STBD1, STEAP3, STIM1, STK17B, STK26, STK39, STMN1, STN1, STOML2, STRN3, STX2, STX8, STXBP2, STYX, SUCLG2, SUGP1, SURF1, SURF2, SUSD6, SUV39H2, SVBP, TACC2, TANGO6, TAP2, TBC1D15, TBC1D2, TBC1D23, TBC1D4, TBC1D9, TBCB, TBCC, TBCE, TBX21, TCEA3, TCF3, TCF4, TCN1, TDG, TDP2, TEC, TENT2, TES, TEX264, TFB1M, TFDP2, TG, TGFA, TGFBR2, TGM3, THAP4, THAP7, THAP9, THBS1, THBS2, THBS3, THEM4, THEMIS, THOC5, THY1, THYN1, TIAM1, TIMCC, TIMM10B, TIMM13, TIMM17A, TIMM23, TIMM9, TIMP1, TLR1, TLR2, TLR4, TLR8, TM7SF3, TMCC1, TMEM106B, TMEM123, TMEM126A, TMEM126B, TMEM131, TMEM131L, TMEM134, TMEM135, TMEM161B, TMEM204, TMEM219, TMEM223, TMEM237, TMEM256, TMEM43, TMEM59L, TMEM97, TMF1, TMSB10, TNFRSF1A, TNFRSF1B, TNFRSF25, TNFSF10, TNFSF13B, TNFSF4, TNN, TNNC2, TNNI3, TNS2, TOGARAM2, TOMM20, TOMM7, TOP1, TP53I13, TPD52, TPMT, TPST1, TPST2, TPX2, TRAF3IP3, TRAF5, TRAPPC2L, TRAPPC6B, TRDMT1, TRIB1, TRIM27, TRIM37, TRIP12, TRMT112, TRUB1, TSEN2, TSPAN13, TTC1, TTC13, TTC32, TTC9C, TTF2, TTK, TUBA1C, TUBD1, TUT7, TXNL4A, TYMS, UBA1, UBASH3A, UBE2B, UBE2C, UBE2D1, UBE2H, UBE4A, UBL4A, UBQLN1, UBR1, UBXN1, UBXN4, UFSP1, UGP2, ULK2, UPP1, URI1, USP15, USP3, USP31, USP32, USP46, UXT, VAMP7, VAV1, VCAN, VDAC3, VEGFB, VIM, VIRMA, VKORC1, VKORC1L1, VMP1, VPREB3, VRK2, VSTM1, VTI1B, WAPL, WASHC4, WASHC5, WBP2, WDFY3, WDR1, WDR12, WDR33, WDR59, WDR76, WIPI1, WSB1, WSB2, XAF1, XPNPEP1, XRCC4, XRCC5, YBX1, YIPF4, YIPF6, YOD1, YPEL5, ZBTB16, ZBTB39, ZC3H7B, ZC3HC1, ZCCHC17, ZDHHC18, ZDHHC2, ZDHHC20, ZFAND3, ZFAND5, ZFHX2, ZFP36, ZMYND11, ZNF219, ZNF32, ZNF326, ZNF426, ZNF576, ZNF786, ZNF793, ZNF821, ZNF839, ZPBP2, ZSWIM6, ZSWIM7
Column: srep22932-s4.xls-TableS1_txt-Unnamed_22
Caption: Supplementary Table S3

Genes (11): ACTB, ALDOA, CPT2, GYG1, IL1R2, IRF3, MRPL21, PPARG, SDHA, SPI1, TLR8
Column: srep22932-s14.xls-Feuil1-Table_S13_Sequences_of_the_gene_primers_used_for_the_RT-qPCR
Caption: Supplementary Table S13

Genes (349): ABCA6, ACP1, ACSF2, ACTL6A, ADA, AIDA, AKR1A1, ALDOA, ALG9, ANAPC13, ANAPC5, ANKS1A, ANP32E, APEH, ARHGAP26, ARL6IP4, ARL6IP5, ARPC5L, ASF1A, ATP2A2, ATP5MC3, ATXN1, BEX3, BID, BNIP3, BTF3, BUB1, BUB3, C1D, C1QBP, C1orf21, C8orf33, CAMK4, CCDC124, CCL5, CCNB1, CCT3, CD2AP, CD8A, CDC20, CDCA3, CDK16, CDK4, CDK5RAP1, CENPB, CENPV, CERK, CIB1, CNBP, CNEP1R1, CNN3, COA6, COIL, COQ2, COX14, COX5A, CPPED1, CPT1A, CREBBP, CRTAM, CSPG5, CTDSPL, CTSB, CTSC, DAD1, DCTPP1, DCXR, DEDD2, DESI1, DHRS11, DIPK1A, DMXL1, DNAJC11, DTD1, DUSP12, DUT, DYRK1A, ECHS1, EIF3F, EIF3H, EIF4A3, EIF4B, EIF4EBP1, EMC6, ENPP4, EP300, ERAP2, ERCC1, ERGIC1, ESD, EVL, EWSR1, FAF1, FAHD2A, FANCA, FASTKD4, FBXO5, FIRRM, FKBP5, FLAD1, FOSL2, GADD45GIP1, GBP2, GGH, GLRX5, GNG5, GPR180, GPR183, GPR55, GRPEL2, H4C16, HBB, HCCS, HDGF, HEATR6, HIF1A, HINT1, HLX, HNRNPL, HNRNPR, HSD17B10, HSD17B8, IDH2, IFRD2, IGF1R, IGF2R, IL32, ILKAP, IMPDH1, IMPDH2, IQGAP1, ITM2A, KHK, KIF11, KIFC1, KYAT3, LAMP3, LBH, LCAT, LEPROTL1, LIG1, LZIC, MACF1, MALSU1, MALT1, MAP3K4, MAP3K6, MAT2A, MCUB, MDFIC, MDH1, MEA1, MED13L, MGST3, MIF, MIPEP, MMD, MRPL11, MRPL18, MRPL20, MRPL21, MRPL27, MRPL37, MRPL40, MRPL58, MRPS16, MRPS23, MRPS26, MRTO4, MXD1, NAXE, NDUFA13, NDUFA7, NDUFAF3, NDUFB10, NDUFB11, NDUFB8, NDUFS7, NDUFS8, NDUFV3, NFU1, NME2, NOP10, NOP14, NOP53, NPEPPS, NPM1, NPRL2, NUCKS1, NUDT2, NUDT21, OPTN, OXA1L, PA2G4, PACC1, PAFAH1B3, PALLD, PARK7, PCK2, PCNA, PFDN5, PGRMC1, PHGDH, PHYH, PIN1, PIP4P1, PITHD1, PITRM1, PKMYT1, PLEKHA1, PMAIP1, PMPCA, POLD1, POLDIP2, POLG, POLR2D, POLR2G, POLR2H, POLR2L, POLR3H, PPARG, PPP1R14B, PRDX2, PRIM1, PRKACB, PSMD7, PSME1, PSMG4, PTP4A1, PTPMT1, PTPN4, PTPRJ, PTTG1, QDPR, QPRT, RAB11FIP1, RAB22A, RAB7A, RABGAP1L, RACK1, RAP2C, RARA, RASA1, RBBP7, RBL2, RBM27, RBM3, RCL1, RFC3, RFX3, RFX5, RIOX1, RNF113A, RNF125, RNF187, RNF40, RPL11, RPL13, RPL17, RPL27, RPL28, RPL3, RPL4, RPL7, RPLP2, RPS13, RPS14, RPS17, RPS2, RPS8, RPSA, RRM2, RRP15, RRP7A, SAV1, SCO2, SCP2, SDAD1, SEC61G, SEH1L, SEPHS1, SGTB, SIGMAR1, SINHCAF, SLBP, SLC17A5, SLC25A33, SLC25A4, SLC2A4RG, SLC35F2, SLC38A1, SMCHD1, SNRPA1, SOD2, SPAG5, SPEN, STAMBPL1, STEEP1, STMN1, STOML2, STYX, TACC3, TBC1D4, TBCB, TBCC, TCEA2, TCF3, TGFA, TGFBR2, THAP7, THBS1, THOC5, TIMCC, TIMM10B, TIMM13, TIMM17A, TMEM126A, TMEM97, TMF1, TMSB10, TNFSF10, TOMM20, TPST2, TRIP12, TRUB1, TSPAN13, TTC1, TTC32, TTC9C, TTF2, TUBA1A, TUBA1C, TUBD1, TXNL4A, TYMS, UBE2C, UBE2H, UQCRB, UQCRFS1, USP46, UXT, VIM, VKORC1, VTI1B, XRCC5, ZBTB39, ZNF839, ZNRF2, ZSWIM6
Column: srep22932-s11.xls-TableS8_csv-Table_S10_Expression_of_351_target-DEGs_inversely_correlated_to_the_enriched_DEmirNAs_during_exercise
Caption: Supplementary Table S10

Genes (350): ABCA6, ACP1, ACSF2, ACTL6A, ADA, AIDA, AKR1A1, ALDOA, ALG9, ANAPC13, ANAPC5, ANKS1A, ANP32E, APEH, ARHGAP26, ARL6IP4, ARL6IP5, ARPC5L, ASF1A, ATP2A2, ATP5MC3, ATXN1, BEX3, BID, BNIP3, BTF3, BUB1, BUB3, C1D, C1QBP, C1orf21, C8orf33, CAMK4, CCDC124, CCL5, CCNB1, CCT3, CD2AP, CD8A, CDC20, CDCA3, CDK16, CDK4, CDK5RAP1, CENPB, CENPV, CERK, CIB1, CNBP, CNEP1R1, CNN3, COA6, COIL, COQ2, COX14, COX5A, CPPED1, CPT1A, CREBBP, CRTAM, CSPG5, CTDSPL, CTSB, CTSC, DAD1, DCTPP1, DCXR, DEDD2, DESI1, DHRS11, DIPK1A, DMXL1, DNAJC11, DTD1, DUSP12, DUT, DYRK1A, ECHS1, EIF3F, EIF3H, EIF4A3, EIF4B, EIF4EBP1, EMC6, ENPP4, EP300, ERAP2, ERCC1, ERGIC1, ESD, EVL, EWSR1, FAF1, FAHD2A, FANCA, FASTKD4, FBXO5, FIRRM, FKBP5, FLAD1, FOSL2, GADD45GIP1, GBP2, GGH, GLRX5, GNG5, GPR180, GPR183, GPR55, GRPEL2, H4C16, HBB, HCCS, HDGF, HEATR6, HIF1A, HINT1, HLX, HNRNPL, HNRNPR, HSD17B10, HSD17B8, IDH2, IFRD2, IGF1R, IGF2R, IL32, ILKAP, IMPDH1, IMPDH2, IQGAP1, ITM2A, KHK, KIF11, KIFC1, KYAT3, LAMP3, LBH, LCAT, LEPROTL1, LIG1, LZIC, MACF1, MALSU1, MALT1, MAP3K4, MAP3K6, MAT2A, MCUB, MDFIC, MDH1, MEA1, MED13L, MGST3, MIF, MIPEP, MMD, MRPL11, MRPL18, MRPL20, MRPL21, MRPL27, MRPL37, MRPL40, MRPL58, MRPS16, MRPS23, MRPS26, MRTO4, MXD1, NAXE, NDUFA13, NDUFA7, NDUFAF3, NDUFB10, NDUFB11, NDUFB8, NDUFS7, NDUFS8, NDUFV3, NFU1, NME2, NOP10, NOP14, NOP53, NPEPPS, NPM1, NPRL2, NUCKS1, NUDT2, NUDT21, OPTN, OXA1L, PA2G4, PACC1, PAFAH1B3, PALLD, PARK7, PCK2, PCNA, PFDN5, PGRMC1, PHGDH, PHYH, PIN1, PIP4P1, PITHD1, PITRM1, PKMYT1, PLEKHA1, PMAIP1, PMPCA, POLD1, POLDIP2, POLG, POLR2D, POLR2G, POLR2H, POLR2L, POLR3H, PPARG, PPP1R14B, PRDX2, PRIM1, PRKACB, PSMD7, PSME1, PSMG4, PTP4A1, PTPMT1, PTPN4, PTPRJ, PTTG1, QDPR, QPRT, RAB11FIP1, RAB22A, RAB7A, RABGAP1L, RACK1, RAP2C, RARA, RASA1, RBBP7, RBL2, RBM27, RBM3, RCL1, RFC3, RFX3, RFX5, RIOX1, RNF113A, RNF125, RNF187, RNF40, RPL11, RPL13, RPL17, RPL27, RPL28, RPL3, RPL4, RPL7, RPLP2, RPS13, RPS14, RPS17, RPS2, RPS8, RPSA, RRM2, RRP15, RRP7A, SAV1, SCO2, SCP2, SDAD1, SEC61G, SEH1L, SEPHS1, SGTB, SIGMAR1, SINHCAF, SLBP, SLC17A5, SLC25A33, SLC25A4, SLC2A4RG, SLC35F2, SLC38A1, SMCHD1, SNRPA1, SOD2, SPAG5, SPEN, STAMBPL1, STEEP1, STK26, STMN1, STOML2, STYX, TACC3, TBC1D4, TBCB, TBCC, TCEA2, TCF3, TGFA, TGFBR2, THAP7, THBS1, THOC5, TIMCC, TIMM10B, TIMM13, TIMM17A, TMEM126A, TMEM97, TMF1, TMSB10, TNFSF10, TOMM20, TPST2, TRIP12, TRUB1, TSPAN13, TTC1, TTC32, TTC9C, TTF2, TUBA1A, TUBA1C, TUBD1, TXNL4A, TYMS, UBE2C, UBE2H, UQCRB, UQCRFS1, USP46, UXT, VIM, VKORC1, VTI1B, XRCC5, ZBTB39, ZNF839, ZNRF2, ZSWIM6
Column: srep22932-s10.xls-TableSX_txt-Unnamed_1
Caption: Supplementary Table S9

Paper: PMC4785432
